Paper: PMC12808646
Gene lists read by software from the paper's tables and supplementary files (Rummagene). Names were converted to human gene symbols, whatever the organism studied; row order is not kept.

Column: 41598_2025_31843_MOESM4_ESM.xlsx-Sheet_1_-_SciRepSupplementaryTa-Unnamed_1
Genes (81): OMD, SEMA3E, CXCL11, RARRES2, GZMA, ADAMTS13, GHR, HGFAC, CCL22, SHBG, AFM, SERPINA3, IGFBP1, TPSB2, S100A9, LTF, SELL, NOTCH1, SERPIND1, F7, CXCL10, EDA, TNFRSF17, CD5L, PAPPA, MMP1, THBS2, MIA, CNTN4, MPO, MRC2, GP1BA, VCAM1, MST1, LYZ, CCL18, MMP2, CCL21, TNFRSF1B, ACY1, WFIKKN2, CLEC11A, ICAM5, ESM1, SLITRK5, CD163, RETN, MPL, NCAM1, FCER2, LY9, CD209, B2M, CRP, NTRK3, IDUA, CD48, C9, INSR, BCAM, LGALS4, FCGR3B, CCL25, PIGR, SELE, BMP1, IL19, ENPP7, PRSS2, FAP, MMP12, ADIPOQ, SPOCK2, GNLY, MMP9, C5, IGFBP4, LGALS3BP, CHIT1, CCL17, STC1
